Source: Rummagene, which extracts columns of genes from supplementary tables. Genes are given as human symbols even where the study used another organism, and not in the table's order.

Genes (599): AAR2, ABCD3, ACAD9, ACADM, ACTA2, ACTB, ACTR2, ADAR, AGK, AHCY, AIFM1, AIP, AK2, AKAP11, AKAP8, AKAP8L, ALDH1B1, ALDH3A2, ALG13, ALMS1, ALYREF, AMBRA1, AMDHD1, ANK3, ANKHD1, ANKRD30A, ANO3, APMAP, ARAF, ARMC6, ARMCX3, ARPC4, ASNS, ASPH, ATAD3A, ATP1A1, ATP2A1, ATP2A2, ATP2B1, ATP5F1A, ATP5F1B, ATP5F1C, ATP6V1A, ATXN10, BAG2, BAG3, BAG4, BBX, BCKDHA, BSG, C1QBP, CAD, CALU, CAMSAP3, CAND1, CBX4, CCDC47, CCDC8, CCT2, CCT3, CCT4, CCT5, CCT6A, CCT8, CDC42EP1, CDC45, CDC73, CDIPT, CEBPZ, CEP135, CEP170, CFAP44, CFL1, CHTOP, CIAO2B, CIRBP, CKAP4, CLASP2, CLINT1, CLNS1A, CLPB, COPA, COPB1, COPG1, COPRS, COQ8A, COQ8B, CSNK2A2, CTNNA1, CUX2, CYLC1, DCAF7, DCTN2, DDB1, DDOST, DDX1, DDX17, DDX21, DDX3X, DDX5, DERL2, DHX15, DHX9, DNAJA1, DNAJA2, DNAJA3, DNAJB11, DNAJB6, DNAJC16, DNAJC7, DOCK7, DPF2, DPM1, DSG2, DYNC1H1, E2F7, ECSIT, EEF1A1, EEF1B2, EEF1D, EEF1G, EEF2, EFTUD2, EHMT2, EIF2AK3, EIF3D, EIF3E, EIF4A1, ELAVL1, ELMOD3, ELP1, ELP3, EMD, EPB41, EPB41L2, EPB41L3, EPB41L5, ERAL1, ESYT2, FAM120A, FAM184A, FANCD2, FANCI, FASN, FKBP4, FKBP8, FLNA, FYN, FYTTD1, GALK1, GAR1, GART, GCAT, GCDH, GCN1, GEMIN4, GFPT1, GGCX, GGT7, GLUD1, GNAI1, GNL2, GNL3, GPN1, GPRASP2, GRWD1, GSR, GSTP1, GTF3C2, GTF3C4, GTSE1, H1-1, H2BC3, H4C1, HACD1, HACD3, HADHA, HASPIN, HAT1, HAUS6, HAX1, HDAC1, HDAC8, HDX, HK1, HK2, HLA-B, HNRNPA0, HNRNPA1L2, HNRNPA2B1, HNRNPA3, HNRNPAB, HNRNPC, HNRNPD, HNRNPF, HNRNPH1, HNRNPH2, HNRNPH3, HNRNPK, HNRNPL, HNRNPM, HNRNPU, HOOK1, HSD17B12, HSP90AA1, HSP90AB1, HSP90B1, HSPA1A, HSPA1L, HSPA2, HSPA4, HSPA4L, HSPA5, HSPA6, HSPA8, HSPA9, HSPB1, HSPD1, HSPH1, HUWE1, IARS1, IGF2BP1, IGF2BP3, ILF2, IMMT, IPO4, IPO5, IPO8, IPO9, IQCB1, IQCF2, IQGAP1, IQSEC1, IRAK1, IRS4, JAK1, KANK1, KCTD5, KHSRP, KIF11, KIF5A, KIF5B, KIF6, KIRREL1, KPNA2, KRABD3, LARS1, LAS1L, LBR, LENG8, LMNA, LMNB1, LPIN3, LRP6, LRPPRC, LSM14A, LSM14B, LYAR, LYRM1, MAGED1, MAGED2, MAP1A, MAP1B, MAP3K7, MAP7, MAP7D1, MATR3, MCCC1, MCM3, METTL13, MGA, MICOS13, MKI67, MLF2, MMS19, MOV10, MRPL23, MRPL37, MRPS22, MRPS26, MSH6, MSI1, MSI2, MT-CO2, MTREX, MYCBP, MYH10, MYH9, MYL6B, MYO1A, MYO1B, NACA, NAP1L1, NAP1L4, NAT10, NCBP1, NCSTN, NDUFS1, NDUFS2, NDUFS3, NDUFS7, NOM1, NONO, NOP14, NOP56, NOP58, NOTCH2, NPM1, NR1I3, NSUN2, NTRK2, NUMA1, NUP107, NUP133, NUP205, NUP93, OAT, OBI1, OTUD4, P4HA1, PABPC1, PAICS, PALD1, PANK4, PARP1, PATZ1, PCBP1, PCBP2, PCK2, PCMT1, PCNA, PDCD6, PDE7A, PDHA1, PDHB, PDK3, PEF1, PELO, PFDN2, PFKFB1, PFKFB3, PFKL, PFKP, PFN2, PGAM5, PHF8, PHGDH, PI4KA, PIEZO2, PKM, PKP2, PLXNA1, POLD1, POLDIP3, POLE, POLR2E, POP1, PPP2CA, PPP2R1A, PPP2R2A, PPP2R5D, PPP5C, PPP6C, PPP6R1, PPP6R3, PPT1, PRDX1, PRDX2, PRDX4, PRKAR1A, PRKDC, PRMT5, PRPF31, PRPF39, PRPF8, PRSS3, PSD3, PSMC1, PSMC2, PSMC3, PSMC4, PSMC5, PSMC6, PSMD2, PTDSS1, PUM2, QPCTL, QTRT2, RAB39A, RACK1, RAF1, RANBP6, RBBP4, RBBP6, RBFOX1, RBM10, RBM14, RBM39, RCL1, RCN1, RCN2, RFC2, RFC4, RFC5, RICTOR, RIOK1, RNF2, RO60, RPA1, RPA2, RPAP1, RPAP3, RPL10, RPL11, RPL12, RPL13, RPL14, RPL18, RPL19, RPL22, RPL23, RPL24, RPL27A, RPL3, RPL31, RPL38, RPL4, RPL7, RPL7A, RPL8, RPL9, RPLP0, RPLP2, RPN1, RPN2, RPP38, RPS14, RPS15A, RPS16, RPS17, RPS18, RPS19, RPS2, RPS20, RPS21, RPS26, RPS28, RPS3, RPS3A, RPS4X, RPS6, RPS8, RPS9, RPSA, RPTOR, RRAS2, RSPRY1, RTKN, RUVBL1, RUVBL2, SARS2, SCAMP3, SCFD1, SCO2, SDF4, SEC16A, SEC22B, SEC63, SF3B1, SF3B3, SF3B4, SGK3, SHROOM3, SIPA1L2, SKP1, SLC16A1, SLC1A5, SLC25A1, SLC25A11, SLC25A12, SLC25A13, SLC25A22, SLC25A3, SLC25A4, SLC25A5, SLC25A6, SLC30A9, SLC7A5, SLITRK5, SMC4, SMTN, SNAP47, SNRNP200, SNRPD1, SNRPD2, SNRPD3, SPART, SPIN1, SPINT1, SPTAN1, SPTLC1, SSBP1, SSR1, SSR3, SSR4, STK3, STK38, STK38L, STT3A, STUB1, SUGP2, SUN2, SVEP1, SYNCRIP, TAB1, TAB3, TARDBP, TARS2, TATDN2, TCERG1, TCF25, TCP1, TECR, TELO2, TFB2M, TIMM21, TIMM23B, TIMM50, TMEM106C, TMEM33, TMPO, TMX3, TNFRSF10C, TOR1AIP1, TRAP1, TRIM28, TRIM32, TRIP13, TRMT1, TSLIG3A, TTC27, TUBA1A, TUBA1B, TUBA1C, TUBB, TUBB1, TUBB2A, TUBB2B, TUBB4A, TUBB4B, TUBB6, TUBG1, TUBGCP2, TUBGCP3, TUFM, TUT4, TXN, UBA1, UBA52, UBE3C, UBR5, UGGT1, UMPS, USP11, USP30, USP9X, UTP15, VAPA, VIM, VMP1, VPS52, WAPL, WDR75, WDR77, WNK3, XPO1, XPOT, XPR1, XRN1, YBX1, YBX3, YTHDC2, YTHDF2, YWHAB, YWHAE, YWHAG, YWHAQ, YWHAZ, ZBTB24, ZBTB35, ZBTB41, ZC3H18, ZC3HAV1, ZCCHC8, ZNF143, ZNF148, ZNF281, ZNF644, ZNF768
Column: ppat.1004960.s006.xlsx-Sheet1-Unnamed_1
Caption: scores above 0.89 and were designated high confidence interacting proteins (HCIP), including 18 proteins (**S1 Table**)  Affinity purification coupled with mass spectrometry identifies PB1 interacting proteins.FLAG-PB1 (PR8) was affinity purified from stably transfected HEK293 cells. Purified PB1 protein complexes from two independent experiments were analyzed by mass spectrometry. Spectral counts from each experiment are listed. SAINT score (≥0.89) was used to identify high confidence interacting proteins (HCIP) which are highlighted in yellow. 18 of 26 HCIP confirm associations noted from previous reports.(XLSX)  Click here for additional data file

Paper: PMC4461266
